Paper: PMC4967065
Gene lists read by software from the paper's tables and supplementary files (Rummagene). Names were converted to human gene symbols, whatever the organism studied; row order is not kept.

Column: 40634_2016_Article_52.nxml--Gene
Genes (8): GAPDH ACAN RUNX2 MMP13 COL10A1 COL1A1 SOX9 COL2A1
